Paper: PMC5312388
Source: Rummagene, which extracts columns of genes from supplementary tables. Genes are given as human symbols even where the study used another organism, and not in the table's order.

Column: oncotarget-07-60348.nxml--Gene_name
Caption: information, including pI, molecular weight, and the MOWSE score of the 36 up-regulated and 5**2**  The down-regulated proteins identified by mass spectrumGFAPKrt9KRT73KRT74KRT75CALM1S100A6S100A9S100A11ANXA1ANXA4ANXA11P4HBHADHBCA1GATMTUBA1ATUBA1BTPI1TFFABP5GDI1ACTBA26C1APRELPORM1MRPS31FTLPKM2RPA2STAB2TXNCARD14COL6A3LGALS1PSME2SERPINA1SOD1SOD2GSTM3CYB5R3NOS3SH3BGRL3IGHG4FGBFGGZMYM4HSPB8TTRCKM
Genes (48): CKM, TTR, NOS3, ACTB, COL6A3, P4HB, KRT74, POTEE, LGALS1, S100A9, PSME2, FTL, SOD1, MRPS31, CYB5R3, S100A11, CA1, TPI1, FGB, ANXA1, RPA2, GFAP, HADHB, GDI1, GATM, STAB2, SERPINA1, PKM, CARD14, ANXA4, HSPB8, S100A6, FGG, FABP5, TUBA1B, ORM1, TXN, TUBA1A, ZMYM4, SOD2, TF, KRT75, PRELP, GSTM3, ANXA11, CALM1, KRT73, SH3BGRL3
